Source: Rummagene, which extracts columns of genes from supplementary tables. Genes are given as human symbols even where the study used another organism, and not in the table's order.

Genes (12): IRAK1 NFKBIB TRAF2 CXCL8 IL6 ICAM1 TRADD TRAF6 NFKB2 NFKBIA TRAF1 IRAK2
Column: v1.xml-Table_1-Unnamed_0

Paper: PMC3148808
